Paper: PMC3766744
Gene lists read by software from the paper's tables and supplementary files (Rummagene). Names were converted to human gene symbols, whatever the organism studied; row order is not kept.

Column: v1.xml-Table_1-Sample_Size
Genes (6): RYR2 HLA-A CMKLR1 ATM ST8SIA6 SLCO1B1
